Paper: PMC11596063
Source: Rummagene, which extracts columns of genes from supplementary tables. Genes are given as human symbols even where the study used another organism, and not in the table's order.

Column: molecules-29-05222.nxml-Table_1-Protein_Name
Genes (10): CD163 CYP1A2 CYP2B6 CYP2D6 F5 GLUD1 GSTZ1 HSP90B1 HSPA8 PEX14
